Paper: PMC9302041
Gene lists read by software from the paper's tables and supplementary files (Rummagene). Names were converted to human gene symbols, whatever the organism studied; row order is not kept.

Column: DataSheet_1.docx-0-ABI3
Caption: of primary immunodeficiency (18). References included in the development of PID-1 are listed in **Supplementary**  Click here for additional data file
Genes (32): ADRB2, ADA2, APP, APOC2, AIRE, APOL1, AP1S3, ATM, ADA, ALOX5, AP3D1, AICDA, AP3B1, ADAM17, APOC3, B2M, APOA1, ACD, ARPC1B, ACKR1, ARHGEF1, ATP6AP1, ACTB, AGA, AK2, ADAR, ALPK1, ACP5, ALG13, APOA2, ALPI, AIM2

Column: DataSheet_1.docx-0-BACH2
Caption: of primary immunodeficiency (18). References included in the development of PID-1 are listed in **Supplementary**  Click here for additional data file
Genes (31): BPIFA1, CARD11, C1R, C8B, C8A, C1S, C4BPA, C1QB, CA2, BLK, BLM, C6, C3, C8G, C1QA, C9, C5, C1QC, BRCA2, BANK1, BRIP1, C7, C4BPB, BTK, BRCA1, BCL11B, BLOC1S6, C2, BCL10, BLNK, C4B

Column: DataSheet_1.docx-0-CARD14
Caption: of primary immunodeficiency (18). References included in the development of PID-1 are listed in **Supplementary**  Click here for additional data file
Genes (32): CCBE1, CARMIL2, CD247, CD209, CASP1, CD19, CARD8, CD40LG, CAVIN1, CD4, CD59, CD3D, CD40, CD3E, CD3G, CCL3, CCL2, CD27, CD244, CD55, CCL8, CASP8, CASP10, CCR5, CD48, CARD9, CD70, CD46, CCL11, CD28, CD79A, CD79B

Column: DataSheet_1.docx-0-CD81
Caption: of primary immunodeficiency (18). References included in the development of PID-1 are listed in **Supplementary**  Click here for additional data file
Genes (32): CLEC6A, CFD, CGAS, CIITA, CDC42, COL7A1, CLCN7, CFHR2, CIB1, CEBPG, CFI, CHD7, CFHR4, CFTR, CNBP, CFHR1, CFHR3, CHUK, CFH, CLPB, CDKN2B, CDH17, CFP, CLEC7A, CD8A, COLEC11, CEBPE, CFHR5, CLEC4D, COPA, CDCA7, CLEC4M

Column: DataSheet_1.docx-0-CORO1A
Caption: of primary immunodeficiency (18). References included in the development of PID-1 are listed in **Supplementary**  Click here for additional data file
Genes (32): CXCL12, CSF1R, DCLRE1C, CST3, DDX11, CSF3R, DKC1, CXCR1, CTPS1, DEF6, CXCR4, RIGI, DDX41, CTNNBL1, CREBBP, CSF2RB, CTC1, DNASE1, DNASE1L3, DNASE2, DCLRE1B, CYBB, CYBC1, DHFR, CTSC, CR2, CYBA, DNAJC21, DBR1, CTLA4, DIPK2B, CSF2RA

Column: DataSheet_1.docx-0-DNMT3B
Caption: of primary immunodeficiency (18). References included in the development of PID-1 are listed in **Supplementary**  Click here for additional data file
Genes (32): FANCD2, FADD, ERCC4, FASLG, DPP4, ERCC3, FANCF, EXTL3, ERAP1, FAT4, FANCI, FANCB, FANCG, ERCC6L2, EPCAM, FANCL, FANCC, ERCC2, F12, ERBIN, FANCE, ELF4, FANCM, DPP10, EFL1, DOCK8, ELANE, EPG5, DSG1, DOCK2, FAS, FANCA

Column: DataSheet_1.docx-0-FBF1
Caption: of primary immunodeficiency (18). References included in the development of PID-1 are listed in **Supplementary**  Click here for additional data file
Genes (32): FCGR1A, GFI1, FCER1G, FGA, FPR2, FAAP24, FLG, FOXP3, FCGR3A, FERMT1, G6PC3, FBRS, GATA3, FUT2, GATA2, FPR3, FOXM1, G6PD, GATA1, FCGR3B, FCGR2A, FOXN1, GIMAP5, FERMT3, FPR1, GAD1, FCN3, FCGRT, FNIP1, G6PC1, FCHO1, FCGR2B

Column: DataSheet_1.docx-0-GIMAP6
Caption: of primary immunodeficiency (18). References included in the development of PID-1 are listed in **Supplementary**  Click here for additional data file
Genes (32): IBTK, IFI16, HYOU1, GJC2, IFITM3, GUCY2C, IFNGR2, HELLS, HAVCR2, HPS1, IFNGR1, GSN, GINS1, GRHL2, HTRA2, ICOS, IFNAR1, IFIH1, ICOSLG, HLA-C, IFNG, HMOX1, HTR1A, HLA-DRB1, HLA-B, HPS4, HAX1, HNMT, GTF2H5, HLA-DQB1, HPS6, IFNAR2

Column: DataSheet_1.docx-0-IFNL3
Caption: of primary immunodeficiency (18). References included in the development of PID-1 are listed in **Supplementary**  Click here for additional data file
Genes (26): IL1RN, IL10RA, IL18, IGLL1, IL12RB2, IL17RB, IKBKB, IL13, IL21, IL20RA, IKBKE, IKBKG, IL10RB, IL2, IL12B, IL17RA, IL18BP, IFNL4, IKZF1, IL17F, IL17A, IL17RC, IKZF3, IL10, IL12A, IL12RB1

Column: DataSheet_1.docx-0-IL21R
Caption: of primary immunodeficiency (18). References included in the development of PID-1 are listed in **Supplementary**  Click here for additional data file
Genes (32): ITCH, IRF2BP2, IRF8, IRF5, IVNS1ABP, IRF4, IL6ST, ITPKB, IL2RG, IL2RB, IL22, IRF3, IRAK1, INO80, IL23R, IL4R, IL2RA, IL36RN, IL31RA, ITGB2, IRF9, IL7, ITGAM, IL6R, IL6, IRF7, IL7R, IRAK4, INSR, ITK, IL23A, ISG15

Column: DataSheet_1.docx-0-JAGN1
Caption: of primary immunodeficiency (18). References included in the development of PID-1 are listed in **Supplementary**  Click here for additional data file
Genes (32): LIG1, LTBR, MAP3K14, MALT1, MAD2L2, LPIN2, JAK1, LIG4, MANBA, MAL, LRRC8A, KDM6A, LCK, MAN2B2, MAL2, LAT, KMT2D, JAK3, LACC1, LTBP3, MAGT1, LYST, KIR3DL1, MAN2B1, LRBA, KMT2A, JAK2, LYZ, LAMTOR2, LDLR, KRAS, LTA

Column: DataSheet_1.docx-1-MAP3K7
Caption: of primary immunodeficiency (18). References included in the development of PID-1 are listed in **Supplementary**  Click here for additional data file
Genes (32): MPO, MST1, MS4A1, NBAS, MOGS, MCM10, MTHFD1, MASP2, MRTFA, MAPK8, MLPH, MEFV, MED13L, MCM4, MX1, MYD88, MRE11, MYSM1, MPI, MSN, MVK, MR1, MSH5, MYO5A, MSH6, MASP1, MC2R, MTPAP, MBL2, MYO5B, MICA, MAVS

Column: DataSheet_1.docx-1-NBN
Caption: of primary immunodeficiency (18). References included in the development of PID-1 are listed in **Supplementary**  Click here for additional data file
Genes (32): NOS2, NFAT5, NCKAP1L, NLRP2, NFKBID, ODC1, NFKBIL1, NLRC4, NLRC3, NOP10, NCF2, OAS1, NCSTN, NFE2L2, NFKB1, NCF4, ORAI1, NFKBIA, NHP2, NCF1, NFKB2, NLRP7, NKX2-5, NLRP1, OSTM1, NHEJ1, NLRP3, NSMCE3, NOD2, OSMR, NRAS, NLRP12

Column: DataSheet_1.docx-1-OTULIN
Caption: of primary immunodeficiency (18). References included in the development of PID-1 are listed in **Supplementary**  Click here for additional data file
Genes (32): PIK3R1, PAX5, PGM3, PMS2, PAX1, POLD2, POLE2, PCCA, PDCD1, POLD1, PIGA, PADI4, PCCB, PLA2G7, POLA1, PIK3CD, PBX1, PARN, PLCG2, PARP1, PEPD, POLR3A, PHF11, PLG, PMM2, POLR3C, POLE, POLR3E, PIK3CG, PALB2, PLEKHM1, PNP

Column: DataSheet_1.docx-1-POLR3F
Caption: of primary immunodeficiency (18). References included in the development of PID-1 are listed in **Supplementary**  Click here for additional data file
Genes (32): PRPS1, PSMG2, RAB27A, RASGRP2, RBCK1, RANBP2, PSMB8, PSTPIP1, PTPN22, RC3H1, PTCRA, PSMA3, PRKDC, RAC2, PSMB10, PTEN, RASGRP1, POT1, RAD51C, RAG2, RAD51, POMP, PSENEN, PRF1, PSEN1, PYCARD, PTPN2, PTPRC, PSMB4, PRKCD, RAG1, PSMB9

Column: DataSheet_1.docx-1-RECQL4
Caption: of primary immunodeficiency (18). References included in the development of PID-1 are listed in **Supplementary**  Click here for additional data file
Genes (30): SCGB1A1, RPSA, RSPH9, RNF31, RTEL1, REL, SAMD3, RHOH, RIPK3, RFX5, SAMD9L, SCIMP, RELA, SAMD9, RNASEH2B, RIPK1, RFXANK, RNF168, SART3, RFXAP, RELN, RNASEH2A, SBDS, RNASEH2C, RET, SAMHD1, RFWD3, RELB, RORC, SCGB3A2

Column: DataSheet_1.docx-1-SEC61A1
Caption: of primary immunodeficiency (18). References included in the development of PID-1 are listed in **Supplementary**  Click here for additional data file
Genes (30): SLC13A4, SLC37A4, SELPLG, SOCS4, SLC7A7, SH2B3, SMARCD2, SLC46A1, SOCS1, SH2D1A, SP110, SPINK5, SH3KBP1, SLC39A7, SEMA3E, SLC22A4, SLX4, SPPL2A, SLC35C1, SERAC1, SNX10, SLC35A1, SLC29A3, SGPL1, SKIC2, SLC39A4, SH3BP5, SMARCAL1, SERPING1, SH3BP2

Column: DataSheet_1.docx-1-SRP54
Caption: of primary immunodeficiency (18). References included in the development of PID-1 are listed in **Supplementary**  Click here for additional data file
Genes (30): STK4, STAT6, TAP2, STN1, STAT1, STING1, STAT3, TAPBP, TGFBR1, TGFBR2, TERT, STAT5A, STX11, STAT2, TBK1, STXBP2, TBX21, TCF3, STIM1, TCIRG1, SRP72, TCN2, TANK, STAT4, TFRC, TGFB1, TAP1, TBX1, STAT5B, TET2

Column: DataSheet_1.docx-1-THBD
Caption: of primary immunodeficiency (18). References included in the development of PID-1 are listed in **Supplementary**  Click here for additional data file
Genes (32): TNFSF12, TLR2, TP53, TINF2, TRAF3, TNIP1, TIRAP, TNFRSF11A, TMC6, TLR9, TNFRSF1A, TICAM1, TLR5, TPP2, TOM1, TNFRSF9, TNFRSF13B, TNFRSF13C, TNFAIP3, TMC8, TPP1, TNFSF13, TOP2B, TLR7, NCOR2, TNFSF11, TNF, TLR3, TNFSF13B, TLR4, TLR8, TNFRSF4

Column: DataSheet_1.docx-1-TRAF3IP2
Caption: of primary immunodeficiency (18). References included in the development of PID-1 are listed in **Supplementary**  Click here for additional data file
Genes (32): TUBGCP3, TRAF6, VPS13B, TTR, WRAP53, UNC119, XRCC6, VAV1, TRIM22, WIPF1, USB1, WDR5, WDR1, TREX1, XIAP, VPS45, UPB1, UNC93B1, TRIM69, ZAP70, TRNT1, USP18, TSPAN14, TTC7A, UBE2T, SKIC3, TYK2, UNG, UBA1, WAS, XRCC2, UNC13D
